Paper: PMC11849972
Source: Rummagene, which extracts columns of genes from supplementary tables. Genes are given as human symbols even where the study used another organism, and not in the table's order.

Column: NIHMS1997706-supplement-Supinfo4.xlsx-ST2_IPA_miRNA-mRNA_Targeting-Unnamed_6
Genes (561): TP53I3, SPN, SUPT5H, REPIN1, EDA, HAPLN3, CRY1, TMEM98, SPARC, ZBTB5, ZNF784, ARHGAP33, ENO3, RNF138, RRS1, ZNF337, HLA-DPB1, ALPK2, MPIG6B, MYO1E, ZNF208, CD63, TIMP1, COL23A1, PDE2A, MYO9A, CTSD, TTC3, ACVR2A, USP21, ZNF880, AKAP1, GNL3L, CST4, PRTN3, RAB3IL1, MTUS1, RTTN, OBP2B, ARRB1, SCARF1, TAX1BP3, FAH, SHISA7, SCN3A, SCN1B, SERTAD3, BORCS7, ZNF569, TTC34, RALGAPA1, PBLD, EIF3G, PPARD, RCN2, ZNF134, TGFBR3, DISC1, C3AR1, DIS3L2, TMED7, AGBL2, ADIPOQ, EIF2AK1, ANKRD52, RBM19, RELA, CYB5R4, FKBP1B, OSCAR, CYYR1, RNF220, FAM20C, TMEM183A, PHF20, IDH1, PNPLA1, ZNF551, ZNF606, ZNF875, SLC16A10, KCNE1, BCAT2, RPL14, GOLPH3L, ANKRD49, RPS16, SH3BGRL2, NRM, DNAJA3, CNST, UNG, ZNF514, FAM169A, FAM8A1, MFGE8, KARS1, ZFYVE28, AP2S1, MRNIP, MMP1, GATAD2B, HMGCS2, CCDC141, PPP2R5B, CCNL2, ZNF460, ICE1, CLMB, IL6ST, C1orf105, CHTF8, TP53I11, ZNF286A, KALRN, GP6, GIPR, ZNF528, EPM2A, IRS1, MOGAT3, NIPSNAP3B, AKAP3, COQ4, ZNF589, PRKX, TENT4A, SLFN12L, PCYT1B, MILR1, RING1, TNK1, DDHD2, PSG2, CORO2B, PAOX, TTN, PTCRA, C17orf67, BORCS8, SDR42E1, FAM89A, NDRG2, MAP4K1, CYB561, CTC1, KCNMB4, TM6SF1, SERP1, PGLYRP1, CMTM4, RHBDD1, C19orf44, TBC1D2, MACF1, CCDC152, CCDC88C, TSEN54, PTMS, GIPC3, SFXN2, EXOG, SLC25A20, MRPL2, PLP2, CCL28, ZNF80, KCND1, SLC38A12, MYLK, MPO, MYL12A, MS4A6E, GAK, BIRC5, ERFE, GALNT3, CD74, POMGNT1, TSPAN13, OLR1, RASGRP2, NEFH, NFE2, TRPV4, ATP6V0C, KMT2A, KIFC2, RGS3, IFI44L, HNRNPUL1, FAM86B1, ERBB2, ZNF391, SFXN1, TBC1D13, TMEM252, SAMM50, MSTO1, NUDCD3, CNPPD1, LTB, ITGB3, DMTN, SLAMF1, EDIL3, NINL, CD83, FGD4, RAB32, SH2D3A, DYNLT5, ZNF275, TOR4A, BDH1, NECTIN2, ZBTB40, MID1IP1, TMEM201, PIP5K1B, RUSF1, AQP3, ZNF773, C1orf198, ERCC5, ZC4H2, MAZ, SEPTIN4, AGBL5, FOXJ2, TRIB2, OXCT1, HAUS4, TESPA1, STX1B, NIPAL4, CAPN5, DCAF6, APOL3, APEX1, PIK3IP1, LARP1, CDK5, PARM1, FNBP1, TMOD2, SIDT1, AGFG1, LDLRAD3, SET, CLEC2D, CHIC1, LYSMD4, U2AF2, SMPD4, SLC38A11, DENND11, SETD1B, PAN2, WDR18, NT5DC2, ARF3, MTA1, MACROD1, RNASE4, FAM120C, GLIS3, LDHB, TDRP, H4C8, ESAM, DIPK1A, FBXW8, TIMM17B, CRTC1, GUCY1A1, CDS1, PDIA3, SH3YL1, TMEM158, CUTC, NCKIPSD, ZNF599, ZNF470, GAS2L1, ZNF418, DNAI2, MS4A1, TBKBP1, GRIP1, CD1C, FAXDC2, SLC66A2, TMCO4, UCKL1, EFTUD2, WDR46, RNF152, SPOCD1, CHCHD10, CUEDC1, ENHO, ADD1, TSPAN9, PRRT2, SRRM1, ERG, ZNF229, CPNE2, AKT1S1, SLC39A8, GYPC, CSNK1E, TAF9B, RBFA, EIF1B, TMEM263, TRIM6, EPSTI1, WDCP, C2orf69, ZCCHC14, TCP11L2, XKR6, LCOR, LILRB4, ZNF266, ZNF232, ARL4C, SLC7A1, GIGYF1, MFAP3L, RAB9B, LANCL1, UBE2G2, ADAMTSL5, CXXC5, CLDN9, PLA2G2A, KCNG2, NAP1L1, CENPF, STC2, COL15A1, PUS1, ZNF525, TBC1D9B, SARAF, MDN1, ACO1, MPP1, SPIN3, LFNG, ZNF439, ZNHIT6, RHEB, PRELP, VCF2, BCL2L15, BBLN, EXOSC6, WDR86, GCNT1, IL18BP, PIM1, TRAF4, SLC48A1, MMP14, NFIX, ZNF626, MAFG, GPER1, ZNF256, PARP15, NCR3LG1, TSR1, E2F1, UBTD1, NME4, CIAO2A, LSMEM1, C1QB, LZTR1, MTMR11, HSBP1L1, PSIP1, NEMP2, TPM2, TNFRSF13B, GNL3, CHST1, DEAF1, GPX7, TCAF1, IGSF9B, ZMYND19, RPL23A, FIS1, KREMEN1, SMIM3, BRF1, NRXN1, CCRL2, BPI, ZNF30, CYP2U1, KNOP1, RUNDC3B, CRELD1, CENPT, TLR8, CENPM, MAPRE2, PLAU, PLEC, TNFSF15, ZNF83, RERE, TTC4, RALB, TIFAB, ELOVL3, ETS1, VAMP5, MTBP, HYOU1, XPO4, GRAP2, CLEC1A, DUSP18, RNF4, TSPO2, EBF4, IL10RB, TMEM121B, TMEM116, SUN1, LRATD2, PANK4, EVI5L, GRAPL, IER3, RPS3, SP140L, SEMA4G, WFDC2, C1QC, MKRN1, PIK3R1, CELSR1, ARL6, PRRT1, CCDC7, GABRP, JMJD8, CDA, PITX1, DRAM1, KLHL32, PRKCA, DENND2D, TAPBP, OSBP, LHPP, PRDX5, PPP1R9B, S100A11, ZNF550, SLC38A1, RSAD2, AKAP19, FURIN, NT5M, ZNF879, RIPOR1, H2BC21, SLC25A45, BTN3A2, ASGR2, ZNF284, ZNF141, MSRB3, CCDC124, MEIS1, STAC3, CKAP4, PDGFA, OSBPL1A, C21orf58, CNNM3, TLE5, ZNF582, IER5L, MLF1, NOS3, BRD4, PVRIG, KIF22, ZNF343, SVBP, SMIM24, TPCN1, FGF9, E2F5, RAB31, MICAL3, CDC42EP4, PAQR4, STARD8, BPIFB2, ACER3, IL11RA, ATXN2L, EDAR, BCL2, NF2, ZNF500, SREBF1, ZNF717, CCND1, PHF19, PRR3, WDR45, SLC38A7, RABL2A, KIF1B, GATA3, SMIM5, NOG, SORT1, ICOS, C6orf136, SLC24A1, ITGB4, ATP13A1, KAT2A, VDR, LUC7L, MKS1, ZDHHC11B, FBRSL1, GPATCH8, SLC24A3, PCSK7, CFAP418, MAMLD1, FHIT, GP9, HSPA5, CEACAM8, TBC1D10A, SRD5A3, PTPN23, SLC25A4, PMEPA1, SELENON, GBGT1, GET3, DPM2, GDF15, TEX35

Column: NIHMS1997706-supplement-Supinfo4.xlsx-STable_9_Hub_Genes-STable_9_Hub_Genes_for_CS_Associated_Modules
Genes (181): TAF15, DHX8, EHMT2, MRPS18C, C1GALT1C1, TAF9, NUP98, PKN2, LAMTOR3, RPL39, CDIP1, PFDN5, STAG2, PTPN6, RPS3A, CHERP, PRPF19, TCOF1, PRRC2A, SF3A1, MOB3A, PSMA2, PAK2, CD48, RPAP1, PIK3CD, GANAB, CCAR2, CRBN, COX7B, FBRS, SRP14, FMNL1, TAX1BP1, ELMOD2, SMARCD2, TPT1, GAK, SUB1, SCAF1, PTPN23, RPL26, SETD1A, TBL3, RSL24D1, ZC3H18, BCAS3, SF3B2, POLR2K, ZC3H4, ZNF267, RAVER1, CSK, C9orf72, MIER1, SP2, TANK, GMFB, HINT1, WAS, RAB8B, SUPT5H, FAR1, VARS1, INTS9, CLPTM1, TSC2, CREBBP, ABHD13, SSRP1, MAP3K2, COXFA4, LYSMD3, RNF4, NUP188, STXBP3, TMF1, EFTUD2, RALY, WWP2, TBC1D13, USP5, ATP5F1C, INTS5, GIMAP2, RPL34, ATP6V1G1, ZDHHC17, PPP2R1A, PSMA6, FAM193A, HNRNPUL2, COMMD3, RPL23, ZNF574, COX7C, DHX37, SNRPG, PHF20L1, FLII, UBE2W, TIMM8B, RGS18, DCPH1, NUDC, TTC33, SUPT6H, PHRF1, CBX3, RPL17, TAF4, PACS1, ZMIZ1, AP1M1, DCTN1, NELFB, VPS11, SMARCA4, MKLN1, COX6C, WASHC4, EDEM3, RPS24, ARHGAP1, PCMTD1, XAB2, MADD, EEF1B2, SP3, ATP5MG, PHIP, RPS15A, PNPLA8, RELA, CCNK, FAM91A1, HCFC1, RPL31, AP3D1, RPS7, HNRNPUL1, MRPL3, TRIM28, COMMD6, TRIAP1, VAMP7, BNIP2, MYO9B, FXR2, SRSF4, RPL27, UBA1, BLZF1, RPL9, ZFAND6, MYH9, CAPZB, ARHGEF2, AP2A2, COPS2, PRPF8, CLSTN1, NFE2L1, PSMA4, GATAD2B, KHSRP, PPP4R2, SMARCC2, PPP6R1, DMAP1, TMCO1, HMGB1, UBA3, TSNAX, KDM4A, ERH, RFX1, VCP, RPL7, IFNGR1, PPP1CA

Column: NIHMS1997706-supplement-Supinfo4.xlsx-STable_10_Predictors-STable_10_Predictors_Used_in_Best_Performing_SVM_Models
Genes (22): EPB41L4B, FGF9, SDC1, TBC1D3L, CCN2, TUBB3, SACK1A, PLPPR3, SCN4A, HOXB9, GGTLC2, CALY, DCANP1, TSPO2, TMEM132E, DAZL, TMPRSS11E, SYBU, TNFSF12-TNFSF13, FTCD, NR2E1, ACHE
